Source: Rummagene, which extracts columns of genes from supplementary tables. Genes are given as human symbols even where the study used another organism, and not in the table's order.

Genes (6): TRPC1, TRPC3, TRPC4, TRPC5, TRPC6, TRPC7
Column: JDR2020-6897390.nxml--TRPCs
Caption: role of TRPCs in the pathogenesis of various renal disorders is summarized as below (**Table 1**)  Overview of renal expression, function, and associated disorders of TRPCsTRPC1TRPC2TRPC3TRPC4TRPC5TRPC6TRPC7

Paper: PMC6964719
